Paper: PMC11455743
Source: Rummagene, which extracts columns of genes from supplementary tables. Genes are given as human symbols even where the study used another organism, and not in the table's order.

Column: 11010_2023_4884_MOESM1_ESM.docx-0-Gene_ID
Genes (31): C4BPA, GC, ITIH1, TTR, FGG, AHSG, SERPINA1, SERPINF2, AGT, PZP, FCN3, ATRN, PON1, ALB, FGB, MASP1, HP, ITIH2, FN1, TF, F13A1, CP, AMBP, APOB, HPR, C3, C4A, C4B, FGA, ITIH3, A2M
